Gene lists read by software from the paper's tables and supplementary files (Rummagene). Names were converted to human gene symbols, whatever the organism studied; row order is not kept.

Genes (48): ADORA2B APOC1 CCL2 CCL24 CCL7 CCL8 CCR1 CCR2 CD36 CD9 CLEC5A CSF1R CYBB CYP1B1 CYP27A1 EGR2 EIF1 FBP1 FCER2 FCGR1A FCN1 FOS FPR3 GDF15 GPNMB GREM1 KLF4 LPL LYZ MERTK MITF MRC1 MS4A4A MYOF PHLDA1 PLBD1 PLPP3 PLXDC2 SLAMF8 SOCS2 SPP1 SPRY2 TGFBI TGM2 THBD TIMP2 TKTL1 TNFSF12
Column: pone.0311007.s001.docx-3-Fungal

Genes (50): BCL2L14 CASP10 CCL19 CCL8 CD38 CFB CFH CXCL10 CXCL11 CXCL9 CYP2J2 DEFB1 DHX58 ENPP2 ETV7 HERC5 HERC6 IFI27 IFI44 IFI44L IFI6 IFIT1 IFIT2 IFIT3 IFNA1 IFNA10 IFNA2 IFNB1 IFNG IGFBP4 ISG15 LAG3 LY6E MX1 OAS1 OAS3 PGAP1 PRR5 RIGI RSAD2 RTP4 SERPING1 SIGLEC1 SOBP SPATS2L TLR3 TLR7 TNFSF10 USP18 ZBP1
Column: pone.0311007.s001.docx-3-Viral

Genes (50): ARNT2 BMP6 CA12 CCL20 CD93 CEMIP CES1 CLGN CSF2 CSF3 CXCL13 CXCL6 CYP27B1 CYP3A5 EBI3 F3 FERMT2 HBEGF IL10 IL19 IL1A IL1RN IL23A IL24 IL2RA IL36G IL6 ITGB8 LIMK2 MET MMP1 OSM PI3 PLA2G4A PLD1 PTGES PTGS2 SERPINB3 SERPINB4 SERPINB7 SERPIND1 SIGLEC15 SLC22A1 SLCO4A1 STEAP1 TM4SF1 TNFRSF21 TNFSF15 TNIP3 WNT5A
Column: pone.0311007.s001.docx-3-Bacterial

Paper: PMC11637350
